Paper: PMC11187867
Gene lists read by software from the paper's tables and supplementary files (Rummagene). Names were converted to human gene symbols, whatever the organism studied; row order is not kept.

Column: CJP2-10-e12386-s001.pdf-0-Protein
Genes (10): ACTA2 CCNA2 CD8A DCN FAP FOXP3 GMNN MLH1 MSH2 MSH6
